Source: Rummagene, which extracts columns of genes from supplementary tables. Genes are given as human symbols even where the study used another organism, and not in the table's order.

Genes (30): DHCR7 TRPS1 RRAS NEK1 TBX5 FGFR3 HNRNPH2 GNAS HOXD13 GDF5 PRKAR1A SALL4 FGF16 COL2A1 LRP4 PTHLH GLI1 BMP2 NOG GLI3 BBS1 TGDS BBS9 TBX3 FGFR2 WNT10B BMP4 PHF6 DONSON HOXA11
Column: CGE-109-424.nxml-TABLE_2-Gene

Paper: PMC12881210
